Gene lists read by software from the paper's tables and supplementary files (Rummagene). Names were converted to human gene symbols, whatever the organism studied; row order is not kept.

Genes (639): SNRPN RAB39B STRADB ZMYND11 ZDHHC14 SLC15A4 SERPINB8 PRC1 RCN1 RNF149 TGIF2 TBCCD1 TNF NASP SMIM3 TRABD2A RTP4 TAP1 RAD54L RAP2A RBM7 SETDB2 PMEPA1 STMN1 SART1 RPN1 TIAL1 RSL24D1 SULF2 SMPD2 ZNF607 RBBP8 YES1 SRSF11 PTPA RPL28 RPF2 RAB3GAP2 PRDX3 SERBP1 RDH11 SRI TRIM22 SERINC5 SMIM12 PRPF8 RTN1 PSMD12 RBM5 SIRT2 SEH1L PTPRO SEC11C PRDX4 SETD7 SLC46A3 RSBN1 SGPP2 SLC7A5 PHF13 RAB29 ZFC3H1 S1PR5 SULT2B1 RDH10 TLE4 PPIL1 SCNN1A PTER PRNP TRIO POU2F2 RAD51C STK17B SYNE1 SETX RASA4 RAB35 PHTF2 TEF TCTN3 PHB2 SPATA13 SUSD4 SLC16A10 SNX33 REEP5 TCTA TAGLN TREML2 TULP4 TYRO3 RGS19 SEC22C RALB RIPOR2 PTPN6 PSPH TALDO1 SH3BGRL RBM17 TMCC3 POLE UAP1L1 SCAMP1 THBS3 PRPSAP1 RAB1B PRMT1 TRAPPC2B PUS10 SNX9 SLC35E3 RCOR3 THUMPD2 RDH5 PNN UBXN11 PARPBP SELENOW TP53RK RAB28 SLCO4A1 SELL RFC4 SPRY2 SMURF2 RPS6KA4 SENP2 PMVK RNF2 S1PR4 SEC24B RYBP RMND5B RPS16 THBS1 PGAM1 TMCC2 RFC5 NCAPH STX2 RPS7 TMEM169 RTN4RL1 VPS18 TRIB3 SH2B3 SLC2A6 RPL13 SPOCK2 TRIM37 RASGRP2 RETREG2 USF1 RRP1 WDR64 TNFRSF4 PSMB3 WRN SOX4 PPA1 SLC38A7 SC5D SDAD1 STK40 SHISA5 ZNF101 PWP1 RPLP2 SLC5A2 ZCCHC17 PERP RCC2 RPAP2 SLC30A1 SACS PXMP2 SF3A1 SPATA6 S100A12 RCSD1 RNF41 TARBP2 RPL10 PRMT6 PRAF2 PRPS2 WDR55 SEC24D SMC5 SFXN2 PTP4A1 PPIE RAD51D POLR3D PSMB8 TUBA1C SOX8 ST8SIA6 NOC3L RDX RAP2B SOCS2 PTCD2 RALGPS2 SIRPA RAP1A SCPEP1 SLC48A1 SLC35F2 SSBP2 RUVBL2 PCYT1A ZNF394 SVIL WDR1 RASSF5 ZNF821 STIM2 SEMA4A TTL SLC10A7 RUVBL1 USP27X ZNF395 ZNF747 UPK2 RRP7A SRP54 SMAP2 NUSAP1 RASSF4 TBC1D14 PLRG1 RAPH1 SFXN3 SMARCC1 UBIAD1 PSMG3 RENBP RNFT1 TBPL1 PRELID1 TLR6 SAMHD1 SLC17A9 RPL4 RNASEL POLDIP2 SSR2 SMAD7 SLC25A36 SLCO3A1 SMCO4 PCBD1 RBM33 SH3BGRL2 RICTOR SMAD3 RNF19B PPP1CC RIOK3 PITPNA RAD51AP1 PSMD13 RIOX2 RANBP1 RRAGA S1PR1 PAQR8 TRIM27 SACM1L SLC25A23 SPHK1 SLC25A33 USP25 RAB31 PSME2 RETREG1 XRCC1 STRN4 RSL1D1 PRDX2 SETD1B TGFBR1 SLIRP RAB3IP SLC25A24 STIL PTPRA SLC12A6 SELENOS TBC1D19 TERF2IP ZFP2 RBM34 RTTN SYCE2 TAF1B ZPR1 TMEM71 PURA SLC37A1 TSHZ1 PSMA7 RFLNB RNF121 STRN3 SBNO1 SCAND1 PPP2R5C SGK1 RGS18 PTEN TFDP1 SAMD8 SEC13 ZNF25 SAMD9 SORT1 UQCR10 SH2D2A RPL23A RXRB ZMIZ2 TRIM5 SBK1 TET2 RNGTT TMPRSS13 PPP2R2A STARD4 RAB27A SENP5 PPP3CC TTC28 SPRED2 RYK PRR5L SPPL2B RBM10 TMEM68 SLC25A37 PRICKLE3 USP24 RNF5 TCFL5 SNRPD1 SNX10 RPL5 RNF38 PRIM1 WDR62 SLC29A2 SERPINB9 RUNX3 RFX5 RANBP9 TMEM9 RAC2 SLMAP SNN TMEM168 TAF11 SECISBP2L RPRD2 RTN4R RNASET2 SH3YL1 SRSF6 TXNL4B SCAI TRIM25 PAM XKR8 SMOX TMEM70 TMEM150C RTCB PLEKHJ1 STX6 REXO2 PRCP STK39 RERE WNT3 RPS6 XCL1 PTGR2 SLC14A1 SNX15 S1PR2 PRR5 PPP3CA STYK1 PSMD9 SLC47A1 ROBO3 RPP21 SARAF POLR2E RNF32 SKIL RAB4B SOCS3 SQSTM1 TRIM44 REPS1 RECK CDC50B TLR1 SAMSN1 XRCC5 RRAD SLC37A4 TIGAR RABEP1 RASGRP1 PPT1 SPAG9 RPL34 PON2 SYPL1 PDSS2 PTPN9 SLC39A4 SIAE SNX29 PCCB SIRT3 SNRNP200 RBM12 SEL1L3 SERINC1 SLC7A7 SLC20A1 RETREG3 SCAF8 TESPA1 RBMXL1 PREP RASA3 ZNF460 POMGNT1 PSMB9 STPG1 PTPN12 SERPINB2 RNF115 SELENOH PSMC2 RAB32 SLC29A3 SPACA6 SIT1 PPIH RNF144A SRP72 RBM41 SATB1 TMEM242 RPL15 PSMG1 RHOQ STAT5A NUDT4 PLK4 ZNF571 SLC35G1 SLC9A9 SLC2A9 RABGAP1L SLC25A40 PSMA5 SLC29A1 SERAC1 STAU1 YPEL1 SLC7A8 RGL2 XIAP TMEM33 POLE4 RSAD1 RBMS1 SLC9A6 SPTAN1 RTF1 PYCARD SOAT2 RPF1 SLAIN2 SLC26A11 RAD52 RNF103 RAD50 PSMB5 PSMA2 SLC37A2 OAS1 PUS3 SH3PXD2A THADA SMYD3 TEX30 SLC8B1 VRK3 RPS27L TJP2 NUP93 SKAP1 REV1 SLC43A2 ZNF579 SAC3D1 SEL1L PRR11 VASH2 RMND1 SRSF3 TCF3 RNF130 RASGRP3 SLC38A9 SHMT2 TIMD4 TMOD2 SORBS3 TESK1 SND1 SERPING1 ST7 SMS RNH1 TERF1 SLC50A1 PRPS1 RFK TARS2 RORC TKT PNPO SEPHS1 PPM1K SIAH1 TXNRD1 SGCB ZBTB18 RUFY1 TMX4 SRSF10 SMAD1 TCF7 POLD3 RCL1 SFMBT1 PPIB PLP2 RCAN1 TMC6 S100B SCAMP3 TTC17 PRF1 RPP14 RIN1 PTTG1 SOD2 PEBP1 SEC61G SEC63 PUS1 SMKR1 SGSM2 TMEM63A TRIM14 SERPINB1 SERPINB6 TOMM40 RARG RHOH VAMP7 PIGF ST3GAL5 PPIA SLC35A1 POLR2K RBPJ TPST1 TMEM80 RPL30 ST8SIA4 PLAC8 RAD18 TOX4 SCD PRDM4 RFX3 RCE1 RSRC2 PHKB UBR5 RPA2 ZNF777 TSEN2 TIGD1 RAB21 SYS1 RAB40B RPL39 SEC31B SLC22A17 TSLIG1 YWHAB RPL24 RNF13 SBNO2 VAV3 PLEKHB2 PSMD3 S100A6 SFPQ SLC35D2 SLC16A5 SH3GL1 SETBP1 RGS3 RGS13 SCML4 SLC25A25 RRM1 SNX18 SIGIRR TSC22D1 TIMM8A S100A4 RBL1 SEMA4F
Column: BLOODA_ADV-2025-015894-mmc3.xlsx-Gene_Sets-Unnamed_129

Genes (633): SLC25A45 UPP1 PRKAR2A ZBTB16 TMEM223 RTN4 ZNF672 PRDX2 ZWINT RSAD2 RHOQ SECISBP2L PPIF SMAD3 SCAMP2 RNH1 SAR1A RANBP1 RPS5 ULBP2 PSMB5 TAF1D SARAF SNX5 ROMO1 SLC44A2 PTPRK PNKP SFT2D2 SOCS1 FASTKD4 SLC16A5 SERF2 RPS11 RBM47 SPIN4 RRAD SLC39A3 SAMHD1 TMTC2 RPN2 SHISAL2A POLR1D PXDN SLC39A11 TPST1 PDCD1 RNF34 SARNP PXYLP1 RRM2B STT3B SLC26A11 RABAC1 SPRYD3 RABGAP1L POM121 SLC7A7 RPL14 PPIH PRMT1 SYNRG RBM33 STAP1 RPL3 PLK4 SAMD4B SPINK2 SGSM2 SLC11A2 RERE TCF7 TNFRSF4 SCAF8 WNT2B SNRPB PSME3 THOC5 PSME1 SLC27A2 SERPINB1 S100A6 SSR3 TEX30 SP4 RBMXL1 SLC25A3 RFFL PTRH1 TBC1D16 SYPL1 SHQ1 RRAGC RUVBL1 NUSAP1 RPS12 SDHC TSHZ2 RFTN2 RGS16 RNF149 TRADD STAT1 TACC1 PSEN1 SLC9A9 RFX5 RIPK2 ZNF287 S100B PIGF PIGC RMND1 VMP1 RPS20 PRRC1 SEC14L1 RDH10 TIMELESS SLC25A25 SCYL3 RRP1 WFS1 PRR13 RPL18 TIMM10B SCAI RGCC SETD6 SLC30A1 VIPR1 SKAP1 SOCS4 PTPN13 UNC13D SYCE2 RMDN1 RAD54L TNFRSF25 PHYH STAU1 SMPDL3A RPS19 TAF9B QTRT2 PPP1R16B SIKE1 SRA1 ZBTB35 PRKCB TSPAN18 SPCS1 SAT1 STS RCBTB2 SMAD9 ZGRF1 TNFAIP8 PSMB9 SFI1 PRIM1 RBBP7 RNF135 TK1 TMEM156 SCAPER SNED1 TENM1 PIK3AP1 SERINC3 RFK PRKD3 RNF139 PIP4P2 TNIP1 RAD51B SNTB2 RBM14 SHTN1 S100A8 SEPHS2 SMG6 RBFA ST3GAL2 RPS6KA1 STOM PHF23 TCP11L2 THAP5 ZBTB39 WWTR1 TBCD SYT2 RGS14 SCML2 ZXDB SAMM50 PSMD3 SRSF6 SRP72 POLD1 SAV1 SPSB1 SERTAD1 ZNF585B PSMD8 TRIM8 RPL13 SPATS2L RNF44 ZBTB32 RNF125 PMVK SIAH2 PDCL XPNPEP1 SMAGP SHMT1 SQOR SSBP3 TOR1B PRPF4 RALGPS2 SYMPK RAD17 SPA17 TERF2IP TMEM106B SLK SAC3D1 SNAP23 TRIM2 PSENEN SLC39A4 SELP RNF115 SLC39A1 TNFRSF13C TMEM219 SLC5A6 RCL1 ZC3H13 SUSD3 RABGGTA ZFP36L2 RPL7 TSPAN13 ZBTB7B TXNIP PLSCR1 TKT RAD51 RNF213 RDX PRKRA RPL22 RBBP5 NOP16 ST8SIA6 TAF5 PSMD13 PRIM2 SERPINE1 PTGR2 NCAPH RAPGEF1 RPL10 RBM8A SLC19A1 SLC67A1 STK3 REC8 PSMB2 RAD51C SGPL1 ZNHIT6 ZNF467 RAB11A RPS6KA3 SLX4 TFG RHOB SMAD7 STAB1 RYBP RER1 SELENOP RGS2 PRKAG1 SERPINE2 SIVA1 RAD21 RAC2 SH3BGRL2 SGK3 TNF PSME2 RBM41 PPP1R2 SLC45A4 USP6NL SMAD2 SLC35D1 RRAGD PHF14 RAB35 RNF181 STAT4 TMLHE PML SMYD3 SLC41A2 SLA SAP30L RB1CC1 SDCBP RAD51AP1 SLC16A10 REXO1 SESN1 TMEM59 PLP2 RNF144A RPS16 PPFIBP1 SLC35E1 SNN SUGCT SENP6 RTN4RL1 RHOA TTC13 PRCP QTRT1 SCO2 TLR7 RMC1 ZNRF2 SERTAD3 SDF4 PRDX4 TEC SLC43A3 QDPR TCEA2 SH3GLB2 TP53BP2 TIMP1 UBE2W SUCO PRDX3 PTPN2 REL TMEM176A RASA3 SELENOS SMG1 PSTPIP1 ZDHHC17 RHBDF2 SELL USP37 PFKL SMARCA1 TRIP10 ZBTB1 WHR1 SLC2A9 TRIM59 SAFB2 RAPGEF6 SOCS3 PPP4R3B PTK2 PRKDC ZFAND5 SPIRE2 SLC27A1 SMCHD1 SOX6 SDHAF2 SUOX STIM2 SNRNP25 SNX18 STIL PTPRJ VAMP1 TMEM91 ZNF846 POLA1 ZNF329 RAB6B RMND5A SMPD2 ZNRF1 PSMB10 TMEM50A RIC1 RCE1 SLC1A4 RAB8A SIGLEC7 ST6GALNAC3 SLC5A2 POLQ RRP9 TM2D1 SEL1L SESN2 PFKP SLC2A3 ZFYVE16 SLC25A36 RPS6KB1 S1PR1 RWDD1 PSMB6 RALGDS RPH3AL PTTG1 TNFRSF10D PCYT2 TLR2 QPCT RNF138 SORT1 RABEP2 SLC35A5 TRPV1 PPM1F SLC12A7 RFX1 SOX4 SERPINB2 SLC35A2 SH2B3 SEC11C S100A11 SLC9A8 SLC16A1 RNF168 TGFB3 PUS1 RCHY1 SGTB PSMD14 TBP PUS3 RIN3 PTCD2 PDCD10 RPL13A PTP4A2 RPS6KA5 SLC35D2 RFX2 RPUSD4 SERAC1 ZMIZ2 PTPN6 RPS8 TFEC SIN3B RIPOR2 SLC20A2 RAB33B SPATA24 PTGER4 SSBP2 SMAD5 RBMS2 SEPSECS SOS1 RAP1GAP2 RHOH RPP30 PSMA2 SBDS RPGR YES1 VPS26A PRR3 RAB2A SH2B1 RRM2 PTGER2 SRCAP SETD2 SLC2A11 PSMB4 UXT TMEM9B SH3PXD2A SMARCD1 TMEM177 TRIM23 RNF4 RAP1GDS1 SSH2 SNAI3 S100A4 SELENOT ZNF358 SCYL2 SLC46A3 RASSF2 PCCB SMAD4 RPP25 SVIL SMC4 PPA2 SLC30A6 SGCB RIOX1 TRAF3IP2 PSMA4 PLEKHB2 SNX9 SFMBT2 SASS6 TPGS2 TMEM38B SNRNP40 PDAP1 RIOK3 SH3BGRL SLC7A6 PPTC7 RGL1 SOCS2 RPP25L PSMD10 SIDT1 SETDB1 PYCR1 TTC3 SBK1 POC1A TTYH2 SGSM3 PRF1 SREBF1 ZNF687 TOB1 RCC1 PGM1 PNP TXK RTN4IP1 SLC39A10 SHF UGP2 POP4 RPL6 TUBB6 SIPA1L2 PPCDC RPS6KA2 SLC3A2 SLC40A1 TMSB10 SRGAP3 TGIF1 SLC46A1 STRN4 RBL2 USP18 TMX3 ST6GALNAC1 RNF43 SAMD1 TRMT10B TAPBP RREB1 PSMA5 SNX30 TAF9 SCAF11 POR SEC24A RASSF5 TUBB RNPEP SLC18A2 RYR3 RUVBL2 PSMD1 SHISA5 SYTL3 RIT1 RHPN1 TTN SQSTM1 PRC1 NCBP1 RPL36A UBAC1 TCIRG1 TES TBPL1 TSPAN3 ZNF493 SPON2 ZFP90 RPIA SUB1 SAT2 RELL2 RBM18 SAYSD1 SIRT1 SCML4 SEMA4F RAB6A SNRNP70 SLC25A46 SENP5 PSMC1 SAMD9L RYK PRPF38A STRN WDR20 RBBP8 VCL RNF19B PRPF19 RFLNB PRMT5 ZBED5 PRKD2
Column: BLOODA_ADV-2025-015894-mmc3.xlsx-Gene_Sets-Unnamed_130

Genes (616): STAM SAMHD1 SBDS SELL RPAP1 TEX10 PPIB SIPA1L3 TTLL1 SCAND1 PSMA3 RRAGC SNX20 STK11 RPS25 RECQL4 RECQL5 RAB11FIP1 VPS50 UROS TSPAN4 RRBP1 STT3A RBM38 TUBB4A STX1A RPL23 PSMD1 PRF1 SCYL3 PRDM1 SFMBT2 PPID SINHCAF ZNF282 RPL10 SCO1 ZNF335 PIM2 RAE1 RAD17 PSMG1 TTC5 S1PR1 PSMB8 SLC1A4 SNX12 PPP1R7 SNRPC TET2 SEC63 RAB33A TIPRL TMEM179B RPS15A RAB27A RPS2 SLFN5 SH2D2A TMEM134 TNFAIP3 RAD51 ZNF169 TSHR THBS1 TGFBR2 RANBP1 SPA17 RNF167 TUBA4A SPTBN1 RTN1 SCOC SCAF8 UBE2G2 RBX1 TMLHE SKP1 RBM28 SLC16A1 SPAG9 TRAPPC12 RASD1 SUPV3L1 SMG8 SIK3 RMND5B RUNX1 SEPHS2 SNTB1 RBM39 TUBE1 TNFRSF18 RAD54L SKI ZBTB35 RUFY1 SAP30BP SMG6 SP100 PXN TSLIG1 SACS PDAP1 PTPN6 RPL12 RPS28 SOX6 TMPO SOCS6 RRM2 SPNS3 SSH2 RRAS2 ZNF182 SPINDOC ROGDI RHEBL1 SMG5 ZNF524 SGO1 RAB7A RFC5 SLC8A1 XRCC5 SEC31A SLC29A2 SCCPDH SIGMAR1 SELENOS PSMB3 STK17A SPIN4 RIPOR1 SHC1 RALGDS SLC35D1 RBSN SDHAF4 PTPN22 SERAC1 SLC39A4 PSMB2 SCLY S100A8 RHOQ SUCO TADA1 RPL4 SURF4 SAP18 RBM27 SLC17A9 SCPEP1 SLC4A2 SH3GLB1 RPL5 RIT1 SIDT1 PPIH SCYL2 TNFRSF11A QTRT2 TTC7B POLD2 TGFBR1 SNTB2 RCSD1 RBM47 ZSCAN29 SMARCAD1 SBF2 ZNF513 SMPD1 ZCCHC18 RRM1 PSMD14 RTP4 PDHA1 TLR7 TTLL5 SDCBP2 RNF10 WDFY2 PTP4A1 TPRG1 SRP54 SPINT2 SMAD1 SUN2 PSMB5 TIGD1 VAMP5 RAPGEF1 SPATA6 RIF1 PLCG1 ZNF718 PSMD11 TRIO RCHY1 SGK1 PSAT1 RREB1 PSMD6 SOCS3 PSMA1 RAB1A TOR1AIP2 VCPKMT SEH1L RRP7A ZNF692 WDR4 SNRPD3 POLE2 SNW1 RIOK2 SLC11A2 PSMD4 SAMD8 SMS RALY TP53RK REXO4 TNRC18 RNPEP PSMA6 SRGN NCBP1 FYRD1 TMX4 SLC16A5 SLC35A4 RASGRP1 SLC25A15 ZBTB24 PPIA PDE4A ZNF213 RRS1 RNF38 SH2B1 RNF14 RPLP1 RBM6 SMAP1 RPS6KA1 SNN ST6GALNAC1 TSC22D1 SIRT2 RBM41 PRPSAP1 SATB1 ZFAND5 RGS3 TNFRSF1B RPL13 SERPINB9 TMED10 SLC43A3 RPS7 RWDD4 SNCA SRR SRRT USP36 TIMM8B STX11 RNF103 TAF8 RPRD1B SEMA4D PSPH RHOU RPL27 SDC4 OIP5 TYSND1 PLP2 RAP1A POLD3 SERINC5 SMC2 SMARCE1 REEP5 SERTAD2 SLC4A8 PYROXD1 RBL1 TARBP2 PREB TCTA SLC39A6 SNRPA1 ZNF260 RNASEL SLC25A22 TSPOAP1 TANC1 TRIM59 TLR2 SHISA5 SCARB2 SLC2A8 RGS10 RAD51C RAVER1 SMIM10L1 SSBP2 PRKCB TNIP3 SCRN3 RAP1GDS1 RINL RNPS1 RGS9 SEMA4A PURA RNF19A TMEM169 RENBP PRR13 PSMG4 SNRPG PPM1G PHLDA1 S100A4 SLC11A1 SP1 PNP RNF144A SLFN12L SF3A1 PRKACA RPS3 TPD52 RCC1L TNF PIN1 SLFN12 SIDT2 RPS13 ZRANB1 UBTF SRD5A3 POMP SFXN2 RPS10 TMEM237 RAB28 WDR74 RGL2 PRELID3B RBM14 RBM12 SMAGP ZNF596 PRPF38A SFPQ ZFR SH3PXD2A STAP2 SPRYD4 RFFL SLC7A3 SLC12A7 PPP6C SECISBP2 SLC14A1 SDF4 TFRC RAB8A RASGRF2 NDRG1 RNF170 PCK2 ZNF202 SNX5 RCC1 PHYH TBC1D32 WIZ SEC24A TRAM2 RPP14 STXBP5 ZNF222 TOM1 PTPN13 SLC19A2 TMEM63A S1PR4 SNUPN SPOUT1 SAR1B SERINC1 ST6GAL1 THAP7 RPL22 SPATA2 RILPL2 TGFBI SFT2D1 TMEM176B RHOB TIMM29 PPP1R2 ZBTB37 SRA1 TNFSF14 SETD9 PRDM2 SH3GL1 STAT5A SGF29 SLC25A29 POU2F2 PSMA5 RANBP2 PWWP2B RFC1 SEC22C STOM POLR3K STK10 SPACA6 RRP12 SH3BP5 SNX29 SFXN4 THAP1 TNFSF13B TMA16 RNF24 TMUB1 XRN1 PRPF31 RAD51AP1 TCF19 STT3B PSD4 RCAN1 RBKS RBMXL1 SELENOP TLR1 RNF141 TRPV2 PRPF3 SLC5A3 RBM15 SKIL SPOCK2 TPT1 ZWINT SORBS3 RUNX3 ZNF142 STAT4 SUOX STARD7 ST8SIA1 ZNF362 SYNGR2 SERPINI1 RTEL1 SLAMF1 SYNE1 SLC48A1 PTPN1 TCF20 SNX9 RINT1 SHARPIN RABGAP1L SLC22A17 STX6 RETREG1 SLC46A3 RPGR TNFAIP2 TRAF1 PTGER2 ZNF365 VPS26B SPSB1 SOX4 POLR3C ZNF35 PSMC3 PMM1 VNN1 PNPT1 UTP14A ZNF277 SLC9B1 SERPINA1 TCF12 ZBTB18 RUVBL1 RPS16 SIK1 SP140L SH3BP2 TXK SFXN5 SNX15 RNPEPL1 SETD7 SEC14L2 SH3BGRL PGD SMARCD3 RFX3 SMIM8 SLC4A1AP RELA TAPT1 ROBO1 PTBP3 SDHAF1 SASH3 PUS3 SERINC3 SLC18B1 TTC8 TSPAN32 RPS27L THOC7 PIK3CD SET SENP6 RAB29 TRMT1L SIAE RNF181 PRMT7 TXLNB SND1 PTCD3 SMDT1 SLC38A9 PRSS23 RAB19 STIM2 TEX14 RNGTT SLC35E3 SLC35A3 RNASE6 PILRB STAM2 SMPD4 SPRED2 TSPAN15 TNFRSF25 RMND5A SASH1 THOP1 RGS19 TAOK2 SLC37A3 SHKBP1 ROPN1L SLAMF6 SH2D1A SCNM1 STMP1 SIK2 PPBP SMCO4 SAE1 SNAP29 S100PBP RETSAT TMBIM1 PSMB6 SRFBP1 SHMT1 RP9 UBXN11 RPGRIP1 SLC2A3 TADA3 UTP11 PSMD8 ZSCAN21 SMG1 RIPK1 RNF11 SLC25A37 SQOR PTDSS2 ODC1 SETX RACK1 SCFD2 RBBP8 PTTG1 RPH3AL SENP3 SAP30 PUS7 SF1 USP21 TAGLN2 SETD6 TANGO2 PLK4 TCEANC2 PLAT RPL22L1 NTHL1 SLC16A6
Column: BLOODA_ADV-2025-015894-mmc3.xlsx-Gene_Sets-Unnamed_131

Genes (636): TRIM2 POMP NDRG1 SOD2 SBK1 RAB8B RPL36 SLC7A3 TCF7 SNX30 TPCN2 TNFSF4 TUBA4A PSMD1 TMEM135 SIRT5 TOPBP1 SLC37A1 SMIM3 PUM3 RBM17 SLC16A6 SMARCAD1 SIRT4 RAB11FIP1 PYGL TMEM201 RPL24 SIPA1L3 TARS2 ZC4H2 PXMP2 S100B TLR1 SIRT3 TNKS ZNF532 PPP2R1B SLC9A6 REXO4 PRC1 PLBD1 SOX4 SMG6 ZNF385A RPS18 RNF34 STAU1 TNFRSF1B SLC39A9 STX5 RXRA SEC13 WDR4 STAMBPL1 SLC67A1 STAB1 RFC5 TOMM40L RPS6KA1 SNX10 SF3B5 SCAMP2 SOWAHC PRR11 SARAF SHARPIN SRRM2 SFT2D2 POLD3 SNRPF USP15 RILPL2 PCLAF STK40 SLC7A1 SNRPC PPID SLC39A10 THRAP3 SLC4A7 ZNF211 TRABD2A SH3BGRL TMPO SUSD6 SLC12A6 SPRY2 SLC25A3 SERPINI1 RNF24 TTLL12 TMEM63A SEMA4B SLC20A2 PPP1R10 PMM1 SHMT1 RBBP8 TAF1A SREBF1 ZSCAN9 SMARCD1 TNFRSF10D PTPN13 PSPC1 RALA PRRC2B RCC1L SMCHD1 PTBP1 RASL11B CNOT12 YY1 TFCP2L1 NDUFV2 PSMB3 SELPLG SUMF2 SSBP3 TNFAIP6 UBE2K TBC1D14 UBXN10 PPAT QDPR RRP1B RAP1GAP2 SPC24 SAT1 PSMD12 SEC24B RAPGEF2 SRD5A3 ROMO1 RIPK1 TPM4 PRPS2 TMEM204 RNF144B SLC37A4 TECR S1PR1 SLC25A51 RNASE6 RHEBL1 RPS3 TLR7 SMG9 RPP25L SP1 SAMD9L SMARCD2 RNF113A TFEC SMDT1 RGL2 TMEM258 SLC14A1 PRKCZ SPATA1 RPS5 TXK SMS RNF115 PTPRK TAX1BP1 TTC33 RPL26 SP140L PSMD4 ZNF638 RBM28 TRMT112 TUBGCP4 SPTY2D1 TAPBP TCAP RXYLT1 TMTC4 R3HCC1 SLC2A4RG RPN2 SERPINB2 SGF29 SHC1 SNX13 SLC9B2 RIT1 STK26 SPTLC2 WNT10B SACS RAD52 TOP1 TPI1 RNF149 SERPINB6 SETDB1 SECTM1 PTGES3 SLC25A40 THEMIS2 SLC27A3 RABGGTA PPP1R7 SIAH2 RNF44 RABEPK SBF2 SUCO RNF19A SET RETREG1 RASSF4 RBBP9 TP53INP2 SVIP TAGAP REL RPS6KA2 TRAF5 PPP3CC R3HDM1 RSAD2 RPS19 RSL24D1 ZEB1 SERPINB9 PSMA3 RARS2 RBM34 SELP RNF187 SPTBN1 PTTG1 STX3 SDF4 SNX25 RNF38 SLC25A13 TCEAL9 TRAF3 SERPINF1 SLC35D1 SMPD2 UNG TPRG1L RALGPS2 ZNF436 SLC7A6 TTC9 SCML4 PLK2 RCL1 TCF4 SLC2A1 SVIL RIOX1 ST3GAL5 PIGM PTPN9 SF3B1 SORT1 SEL1L3 UBL3 TAOK3 RANBP1 PYCARD SEL1L SETD6 TNF RBM25 RPA3 TMED5 SLF1 ZNF688 TMEM42 ZNF777 SUCLG1 RPS7 SART1 RAD51C TXNDC11 USP6 PPIF RCOR1 SLC7A7 SRC RASSF5 RCC1 SLC9A5 ZNF467 SLC25A35 SGK1 PI4K2B RERE SC5D PSTPIP1 PUS10 PSMA4 SMIM15 TBC1D8 TTC38 RNF14 RPL18 SLAMF6 TCF3 RIF1 VTA1 PTGS2 RNASEH2C VCPIP1 PSMD13 RFC3 ZNF251 SLC25A24 RAF1 PLP2 TNFRSF4 STRBP SIPA1L1 SETD2 STK24 PUS3 RPS25 PSMG3 RDH10 TMEM200A PUS7L PRKCD PTRH2 PXMP4 SH3BGRL2 PLAC8 PSMC2 SEC14L1 NUDT21 SYNM SOCS1 SMARCB1 STARD7 ZBTB25 SIGIRR STMN1 SEMA4F PPIA RHBDF2 PSD4 TMEM86A SAFB UBR3 PGM1 PSMB5 SLC5A5 SH2B3 TMEM242 PON2 RFC1 PRDX4 SEMA3G SAYSD1 RTTN TMEM129 TMSB4X RETREG3 RPL29 PTPN22 RFTN2 RGS3 SLC39A6 SH3GLB2 RBSN SORL1 RAPH1 TNIP1 SLC11A1 SIDT1 ZNF260 RTKN2 SCP2 RNF13 SACM1L TPM2 RTCB SPECC1 ZNF276 SNX27 SLC2A6 UBE2L6 TRPV2 WDR19 SAMSN1 SIRT7 ST7 RPA2 SHQ1 ZNF200 S100A6 RBM14 RRM2 RNPEPL1 STX4 TPD52L2 RFK SLC7A8 S100A10 RUNX3 ZNF516 SLC27A1 TRAF1 RAP1A RAB27A ZNF292 RAB31 WDHD1 PTCH1 ZBTB3 ZNF274 SNED1 PSMD2 RAB34 ZNF419 RAP2B SUSD4 UGCG TSKS RMC1 SNX18 RDH11 SFXN4 RAN VSIG1 SETX TMEM60 SLC12A7 SIK3 SNX9 SH3BP2 VAMP1 REXO5 SIRPG SMPD1 SIKE1 TMEM140 SIK1 RGS16 SIN3A REEP3 SYT11 RNF213 TCTN1 ST7L RGS10 SCYL2 ZNF326 YIPF5 SMAD1 RPL22 PSMB9 RBM12 SESN1 RNASEL SLFNL1 SELENOP RFX1 ZNF644 SLC1A2 RCSD1 SQLE SGK3 SEMA4A SF3A2 ZNF438 SEC22C STAG2 ST3GAL6 RPGR TLE4 PSMD9 SLC7A5 TAMM41 TBC1D16 PPA1 PSMB1 SLC2A8 PSRC1 SPINT1 RGS2 PDIA6 SMNDC1 SNAP23 SLC1A5 RTL10 SPPL2B SPATA6 PLSCR1 RASGRP1 SLC35E2B RSRP1 PSMD11 SLC25A34 RTRAF THYN1 PRKAG1 TSC22D3 SYNE2 SGSM3 SETD1A RRP7A SCD ST6GAL1 RPL14 RPS6KC1 SKIL TUFT1 SLC4A2 SORD SDF2L1 PSMD7 SMC6 SEC31B STX12 PINK1 SRPK2 SPHK1 PRR13 SEMA4D ZNF778 PTEN RPS8 TTC39B SLMAP VAC14 RPS14 SENP6 USP19 RNMT SLC9A7 SPATS2L SRGAP2 TIAM1 TINF2 RNF114 RRBP1 SCARB2 STAP1 SLFN5 SNF8 SP110 SP4 POLB PRELID3B STARD10 ZNF28 SMIM14 SF1 RPA1 SELENOI RNF144A PPP1CA RPS27 ZFHX3 TGFBR3 TIMM8A SMPDL3A RREB1 SUSD1 SLC25A4 S1PR4 SMC1A RCN1 TCN2 RNASET2 ZFPM1 RRP9 SMAP2 SCO2 SGSH TCF20 RPS19BP1 PSMB4 POLD2 TMEM176A SNPH TBC1D23 SRPK1 SYNJ2 STARD3NL SRFBP1 PSPH VPS54 TXNIP SIRT2 SNX29 RPP30 TAF4B RBX1 PAICS REEP4 RFWD3 RAC2 STIL SEC11C RUVBL2 SDR39U1 TMEM243 SBNO2 TKTL1 RPRD1B SON SENP7 RBL1 RAB38 PRPF6 SIM2 SIPA1 SRR TBL1XR1 TUBB2A SPOUT1 TSC22D2 ST14 TMED4 SMYD3 PSMB2 SERINC5 SEH1L SH2D1B SLC29A2 TFDP2 RPS11 PSMB8 RFLNB RFC2 SNX3
Column: BLOODA_ADV-2025-015894-mmc3.xlsx-Gene_Sets-Unnamed_132

Genes (633): RSRC1 SPATA7 SLMAP SACS RBMXL1 SLAMF1 SMIM8 VAMP1 POLR1A TRIP12 ZBTB7A RNF111 RXYLT1 TCTA SNX13 PRSS23 PFKL SERPING1 SUSD6 PSMB8 TBX21 PSMB5 TMEM176A RBPJ SIN3B SRGAP3 SP1 SETDB1 SLC31A1 RPL37A TSPAN2 TRAF1 PSMA5 SP140 PLEK SFMBT1 TRRAP RYK TXNDC16 STOM RREB1 RCSD1 SGPL1 TOP1 SLC9B2 ST13 TRAPPC10 ZNF827 SH3PXD2A ZNF655 RRM2B SGMS1 NDUFB6 PLCXD1 PTTG1 SH3GLB1 TLE1 PSMD7 PKP2 ZNHIT1 UNKL PCCB RGL1 SEMA4F TSC22D1 STAU2 RAVER1 SRM WDR83OS RECQL RNF14 SYNE2 RAD51C TTC33 ZNF444 RPS14 SELENOS PSMD14 RPRD1B PPP2R5D RFX2 SERF2 YME1L1 TAGAP SPTSSA PUS7L TGIF2 TENM1 RHBDD3 SNCA RPS27L PRDX1 TMEM223 RERE QPCT TBXA2R SNX24 TNFAIP2 SLC35B1 PRDX4 PSMA2 SEMA4C SKP1 SLC1A5 RPL10 SAMHD1 ZNF316 RHOF TMEM163 RUVBL2 SIPA1L3 SVIL ZNF821 WHR1 SIRT3 SLC30A4 SLCO3A1 SNAI3 SLC16A5 ZFP36L1 RNF166 SLFN12 SNAPC2 RFX5 RGS14 RNF103 RTL6 ZNF287 PRIM1 SGSH RPS3 RNF169 S100A10 WNT7A TNF UBASH3A SOD2 RPS6KA3 RASAL3 SNN VAV3 PRRC2C PWP1 SLC25A28 RAD50 SPINT2 TMEM245 SENP7 SETD4 SOCS3 STK39 PXN VWA7 SLC39A4 RNFT1 SH3GL1 SOX4 SEC63 RTCB S1PR4 TYW3 PTCD2 SLC11A1 RPS26 SNAP47 PSME1 RWDD1 SAC3D1 RPS2 RGCC SNRPE SMIM20 SLC36A1 TREML2 RAB33B STT3B RAD21 STX18 RMI1 VNN2 RNF146 PTGES2 SNRPN UBE2M SORL1 POLE PRDX3 STRADA RNF167 ZNF318 SLC2A6 RPL6 TANK RNH1 SIDT2 UBASH3B SELENOW SH2D2A RASA3 SLC35G1 SNED1 SERPINB9 RIOK3 PPIB TNIP3 RLN1 TMEM256 SLA WDR64 RPL30 PUS1 RSU1 SLC25A26 PSMC2 ZDHHC18 QPRT RGL2 TIMP1 RAB27A RRS1 REV3L S1PR5 RUBCNL TMEM38B TUSC2 TMEM127 REEP5 R3HDM1 RIC8A SMYD3 SCAMP3 RPL24 SLC25A10 TWF1 RSPH3 RCC2 UTP14A TSG101 STRN4 RASGRP3 REEP4 RUSC1 ZNF35 SCAF11 RHOQ TANGO2 PTPN11 TRIM56 TXNIP TSPAN33 SIRT7 RCC1 SCML4 SSNA1 RPTOR POP4 SNX12 RFC2 SPN RAP2B RNLS NUDT6 SPSB1 STAT5B PRC1 UFL1 TPX2 SDC4 TGFB1 PTGR2 SAV1 SETD1B UBE2G1 RANBP1 TNIK PSMB3 RSAD2 RNF214 TGFB3 SLC25A13 RPS15A RER1 SELENON SYTL2 SELENOI ST6GALNAC1 PTDSS2 THRAP3 SMG5 SFT2D1 ZNF830 UBE2C PSD4 PXMP2 UBTD1 SOCS5 WDR37 SERTAD2 RPS18 TBC1D19 SIPA1 TCEA2 SLC5A10 SYNM SLC30A5 SMTN RGS19 TLN1 SMC2 SLC2A1 TAP1 PRPF39 SNX3 RPS6 PTGES3 SLC25A33 SCD RAD51B RAB9A SOCS2 RBM18 ZBTB6 RFWD3 RETREG1 ZNF865 RBBP9 RGS1 ZNF600 SPDL1 SLC25A1 WDR83 SLFN13 QKI TBPL1 TBC1D17 ZNF707 RASL11B STXBP2 RIF1 RPL36 STIMATE SEL1L RILPL1 RAB11FIP2 SULT1B1 TP53RK SQOR TMIGD2 RNF7 RPLP2 SMARCC1 SLC31A2 SRSF1 USP3 SMARCE1 RNASET2 SERPINB8 RABGGTB SPOP SRGN STAB1 RNF38 SLC25A4 TUBGCP4 SLC9A8 RPL13A TNFRSF18 UTS2 PSMC1 PTPN13 SLC6A6 S100A4 PRR11 ZNF587 SLC43A1 PRDX6 SLC35B4 SLFN12L PPP3CA TECPR2 RBM7 SSH2 TNRC6A SUB1 SLC12A7 TNFAIP8 PTPN6 PSMD13 TBXAS1 RRAS TRAM2 SLC20A2 SCAP PIGM SLC37A3 SRGAP2 RYR1 SCLY SNRPD3 SIGIRR SPI1 STAT5A SF3B2 RDH11 TLR6 VPS35 SCRN3 SLC12A6 TSSK6 SSBP4 PSIP1 RNF19B SEC23B TAT TTYH2 RNF44 PTAR1 ZNF277 SDR39U1 PLCD1 RUNDC1 SPATA13 RPA1 PSMG1 TYSND1 RMDN2 RAB11FIP3 ZNF678 PPM1D SLC25A16 RPL14 RPAP1 NDUFV3 RAB3IP RNF125 SCARF2 SLC46A3 RFLNB SLC17A5 SMIM3 CDC50A PMM1 SOCS1 RECQL4 RCN1 TCEAL8 SLC4A8 TNNC1 ZSCAN12 STX7 SIRT6 ZNF266 TRIM21 STK38L TMEM9B USF1 RAD23A SLC27A1 PCNA TMEM183A SRRD SRA1 STX6 SCRIB TOP3B RELL1 SERPINA1 ZFP36L2 POLD3 STAT3 SH3BP5 TBC1D31 SLC16A6 RBM34 PEA15 RIOX2 SKIL RING1 SFXN2 RRP1B RBM14 SLC67A1 SEC16A TMEM165 RNASEK SLC25A6 PDIA6 SLC16A10 SAMSN1 SUGP1 RTL5 SLC35A4 SEMA4B SLC20A1 SFT2D2 SFMBT2 TOM1 ZNF771 RUFY1 SLC11A2 PSMD9 RDM1 TSPAN31 PWP2 TMEM39A RCBTB2 RBBP8 TMEM14A SKA2 TK1 SYNGR3 SAE1 TES SMPDL3A SOWAHC RILPL2 SNX29 TBC1D2B SETX SSR3 SNF8 SHC1 SERAC1 TAF3 RCC1L SCFD2 SLC9A9 ZBTB32 TROAP TMEM243 SIK3 VPS29 SLC48A1 TNFSF8 SKA3 USP18 SURF4 SLC5A6 PUM3 SNX9 TBCK SPATA6 POLD2 RALB SEC61G SERINC3 SESN3 RRP15 STK40 TMED5 SPG7 ST8SIA6 USO1 VIPR1 THADA POLR3K RPL5 SLC7A7 STARD3 YES1 RRP7A SPEG TRIB1 UBXN1 SCARB1 TCEAL1 SIK1 SLC10A7 SASH3 PHTF2 RASGEF1B RBM12 PSMD1 RBM44 TLR1 STXBP3 SIPA1L1 RPAIN SNX2 SNPH SNRPA1 TMEM161B SEPHS2 SELENOP TLR2 STX11 TIGAR RACGAP1 SERPINE1 RP2 RECK SOX13 RBM38 RTN3 PRELID1 STIP1 SEMA4D SOX8 RIN3 TBC1D10B REXO2 POLA2 SPON2 SEC61B TNRC6B SRP54 TMEM80 TEC SFXN1 RTN4 PSMA1 SGSM3 SNX5 TAP2 RPH3AL RSRP1 SQSTM1 RPIA RNF32 SCRN1 TMEM53 TPMT SPAG9 RANBP10 TTC17 ZNF512B ZPR1 RPL3 PSMD11 SMC5 RGS3 SESN1 SNTA1
Column: BLOODA_ADV-2025-015894-mmc3.xlsx-Gene_Sets-Unnamed_133

Genes (622): SGK3 RPS8 SEC24D VPS13C SH2D3A TMEM184C SESN1 SPRY1 ZDHHC23 TGFB3 RIN3 ZNF665 SERPINB2 RBM22 RAP1GDS1 RAB33A SDAD1 TSPAN6 SPATS2 SH2D3C RRP9 SRP9 RALA RAB33B SMAD4 RUBCN PSMD3 STON1 TPCN2 TLR4 SH3BGRL3 RPS29 RNF11 RGS2 PLIN2 RBM7 SPECC1L PTRH2 TP53RK SERP1 RB1 ST6GALNAC2 QTRT1 TSPAN32 TMEM68 RPL6 SLC25A32 TOPORS PTTG1 SSBP4 RBM28 SERBP1 SLC15A4 ZNF692 SKAP1 PSMD8 RBL2 RHOF ZPR1 SLC11A2 XPO6 THOP1 RPL32 PSMD1 SNX19 SLC2A3 TOP1MT NDUFV3 WDR90 RRBP1 RAB19 SLC25A4 RPL7 SLC38A10 UBA5 TNFRSF4 RPS27L RNASE6 SPG11 SNAPC2 RNF19A PSMD6 SQSTM1 STMN1 SLC6A16 SLC35B1 SERPINI1 RDH11 SELENOP ZCWPW1 PEA15 PTGER4 SLC16A10 RPRD2 RERE SLC35B3 SCRN2 SBK1 RTN3 SLC16A1 SHMT2 SMIM3 PSMB2 TBK1 SLC30A4 STAG2 TBC1D14 SCAF8 POLR2L ZNF646 TMUB1 PSMD12 SC5D SCML4 RMDN1 TAPBP RUVBL1 RCAN1 SLC5A6 TOMM40 RCSD1 SGPP1 SNRPD1 TP53 TLE3 SLC25A15 TMCO6 VAV3 SMIM8 STRADB TBC1D24 SRD5A3 STAG1 SPICE1 RTCB TMEM50A TNFRSF10B SRSF6 ZNF287 RECQL5 ZXDB TFEC ZNF224 RELL1 RAP1GAP2 SLC14A1 RHEBL1 TMEM59 PREP SLC35D2 PSMB6 RRAD SLC43A3 RPS3A SNU13 SPAG4 TAT PRKCA SACS RGS12 SNX6 QRSL1 SMC4 SERPINB9 STK38L PSMA1 SLC30A1 SERPINB1 RBMX RGCC RNF115 STX5 TOM1L2 RABL6 SELENOH RIF1 VCPKMT RBM33 TBC1D5 RASGEF1A SDHAF2 RPL14 STX3 SETD2 TXNIP RPL3 WFS1 SAG TAGLN2 UBA7 SEMA4C SH3GLB1 TNFSF9 TNFAIP3 SEPSECS SELENOT RRM1 PDCD1 RGS3 ZNF394 SFMBT2 SLC27A1 SACM1L SNX5 SCO2 ORMDL2 SOX30 SHISA5 SPTSSB RORC TRIB2 TUBA1A SH3BP5 PRDX3 RIDA SSR4 TMCC3 SOD1 RPRD1A ZSWIM5 TRIP6 ST8SIA4 TYW3 TANC2 TNFSF8 RPL13A UBAC1 SETD1A RAB30 PSMB8 WDR83OS RDM1 RBBP4 SGCB PYCR1 SLAMF7 ZNF862 RRAS SMOX TCP1 RYK SLC11A1 PRDX4 SUSD1 PLPP1 SOX8 RALGPS2 TKTL1 SP140L SKIL SELENOS SLC19A2 RPS6 XKR8 SETDB2 RPL18 PUDP SYNJ2 VCL SMIM14 PSMD13 UST SH2B3 RSU1 TTBK2 SQLE RFTN1 PTPRA RPAP2 TRAF2 RSAD2 TBC1D10C TRPM2 SLC25A44 SEMA4A TOP3A SLC18B1 RAB12 YTHDF2 SSU72 SLC35H1 VTN RAE1 STOML1 RFC5 RABAC1 TLE4 SLC29A1 SLC17A5 RNPEPL1 TRIM33 SCAMP1 SRSF7 SNN RGS19 RPF1 SSH1 TRIM25 SMARCA5 RWDD1 STAT4 PSMA4 SSH2 SLC30A5 SCD SEC24A SNX1 TBC1D22A POLD3 SOAT2 RNF149 RPL22 TULP4 SLMAP PLEKHM3 RAB8A SARNP TES SURF2 UCHL5 RIOK2 QRICH1 SPCS3 ZAP70 RTN1 RAB18 RNF103 TAF4B RPS27 PTPN18 STK10 SAP30 SPTBN1 RFFL PGM1 PRDM1 RETREG3 ZFAND2A RPL7L1 PSMB5 SLC4A7 TMTC4 ZNF337 SESTD1 SEC62 PURA TTC39A RNF26 ROCK1 SLC16A13 PUM3 SORBS3 RILPL1 RPGR SGF29 TMEM150C USP36 RACGAP1 RIPOR2 SUGP2 SLC31A1 SLC39A3 SNAPIN UBA2 SUSD6 POLB PSMA5 UBE2E2 RHOC ZNF324B ZNF821 SPDYE18 SAT1 RNASEH2A RMI2 RAB5C TPM2 TET3 SOCS2 TGFBI ZNF282 SKAP2 RCN1 RNF7 TCF7 SETD4 SIGIRR STK38 SLC25A36 PTPN22 TMED5 SH3GL1 TRAF3IP2 SAYSD1 SPHK1 S100A6 SOCS3 RPS6KA2 SRCAP WWP2 PXN SLX4 YIPF6 ZDHHC5 FYRD1 TRIM13 SLFN12L SRSF1 ROPN1L VPS33B RSPH3 SESN3 PLP2 SMAD3 TMED1 SMAD7 SOS1 STX2 TMEM176B SGMS1 SULT1B1 SLC12A7 RAD23A SLC16A5 RTP4 SH3BGRL SNX17 UBE2L6 TNFRSF10D RNF168 PITPNB SIPA1L1 SNRPA TCOF1 SPATA6 RAD51 SESN2 TLK1 SDF4 PCLAF RPA2 S100A13 SRD5A1 SEPHS2 RCC1L UBALD2 UBE2J2 SUSD2 SETD6 SNRK RSRP1 STOM VPS50 PRDX1 PSMD5 SLC35D1 RPN2 TSKS RNF125 SELENOW SLK SYPL1 PRF1 RIPOR1 ULK2 TCF20 TAF11 SLC26A11 SMPD1 SBF2 SMAGP REEP4 SMC6 WDHD1 SLC44A1 PPP1R7 VIPR2 SEMA4F RFLNB SCFD2 STK17A SNX29 STX6 SOX4 RNF2 RNASEL RUVBL2 RHOH SMS POLR1D SLC25A37 SQOR SLC10A3 SNTB1 RPSA TMEM181 TXNDC16 SPN NFE2 SNAPC1 THYN1 TOB1 SALL2 SNX9 POLR1A WDR7 SMAP2 TMEM63A RGS10 POLR2I SLC20A2 SRBD1 RABGAP1L REX1BD SUPT4H1 PPP2R5C TPCN1 PSME2 SAP30BP PTPDC1 RPRD1B ZNF335 TAOK1 PRMT1 ST3GAL5 SPRYD4 STYX PPP4R3A RNF216 S100A10 RNH1 RASGRP1 RABEPK RPA3 TGFB1 POMP RTRAF TGFA RBM38 PLEKHA5 PXMP2 SMKR1 SPPL2B TMEM205 SETX SATB1 U2AF1L4 SAMM50 RBM48 TENM1 STARD4 SCAPER ZNF644 TRMT112 TESPA1 RAD51D STXBP5 ROGDI SLC1A4 ZNF471 SMPDL3A THBS4 SLC3A2 UNC45A SUCO SH2D2A VPS37B ZNF583 SORD PREB SIRPB2 SCMH1 RFC2 SCP2 RAB3D SGPL1 RFX7 RCC1 TARDBP RBL1 SRSF10 PSMG4 SORL1 RYR1 TADA2A STARD5 RECQL4 TRPV1 RBM17 RNF185 RP2 TUBA4A SIRPA RAB29 SPATA13 RRAS2 STK24 SUV39H2 SREBF2 TDRKH SIVA1 REXO2 RUSC1 TNNC2 RORA PRIM1 STK26 SIRPG SNIP1 SLC9A1 RASSF7 SELENOF TMEM229B SKI SERPINF1 UQCR10 SLC2A4RG SNX14 SUPT7L TMEM259 SREK1IP1 TOP2B
Column: BLOODA_ADV-2025-015894-mmc3.xlsx-Gene_Sets-Unnamed_134

Genes (623): ST6GAL1 RAD51D TMC6 ZSCAN21 RCSD1 UBALD2 RIOK1 SIRT2 SPATA24 TRPT1 TBXAS1 STRBP SLC31A2 SLC31A1 SLC35F2 PTTG1IP SGK1 SLC35F5 SLC35E2B RAB1B RMDN2 TMEM223 RILPL1 PAGR1 SLC17A3 PFAS TGFA ST3GAL5 SCO2 ZNF763 SNX25 PPIA SLC27A1 RECQL5 SLC4A7 PRPS2 SPRYD4 TEX30 SNPH UNC45B SLC22A23 SPRED2 PSMC1 STK39 PSMA5 SURF4 SPPL2B SYNGR1 SEMA4F RACGAP1 RMDN1 P3H4 SLC25A28 RBM38 SULT1B1 SEMA4C PRC1 SCLY SLC50A1 RHOQ SLC41A3 RWDD1 RPL39 SLC8B1 SIAH1 SNAI3 SATB1 SC5D SLC16A6 SPATC1L RBM43 SMARCC1 SMCR8 RSAD2 RIPOR2 TSR1 SLC43A3 WWTR1 RBBP8 SAFB RAP2B SMARCC2 RECK TSC1 VCAN UQCRB SGCB TUBA1C VPS13D RAB3GAP2 TCEAL1 SEC11C SNRNP27 UBTF RPS27L SLC2A4RG PRIM2 SLC1A5 SLC2A11 PTOV1 SPART RNF139 RUNDC1 RRP36 ST3GAL6 SLC19A1 PGAM1 TXNIP RTF1 SQOR SREK1IP1 PYCARD STAT2 SLF2 SSH3 SLFN12 RFC1 RAD51C TBL1X TRAF1 RAB38 TMEM181 SPSB2 PERP TCTN3 RILPL2 SRRM2 ROM1 SOCS3 ST3GAL1 SMPD4 SNX14 RNF8 RCBTB1 S100PBP SLC35E3 POLR2L RTP4 TNFSF14 SLC14A1 ZFAND3 RPS25 SP140 POLR1A SLC39A4 RPL36 TIGD1 SEMA4B UMODL1 SLA TCOF1 TAF10 SLC25A3 PSME3 SPHK2 SMIM7 ZNF865 SCAF8 RGL1 TCTN2 TMPRSS13 ZNF446 ST6GALNAC4 THAP1 SERPINI1 ZNF346 SNX29 YES1 ST14 RAB1A SIAH2 TMED8 PXN SEPHS1 PNKP TNFRSF1A RPA2 RNF220 SREBF2 SLC19A2 RNF130 SMG7 RASSF1 SFR1 SUSD2 SDC4 RPLP1 ST13 RFWD3 RASA4 TRANK1 RANBP6 SMARCAL1 SRSF7 RPS4X RGS3 SCOC RTTN SLC25A32 USPL1 TRIP10 PSME2 UPP1 WDR88 SETMAR SSBP3 NUSAP1 TVP23B ZFAND5 PLRG1 TBC1D32 STAT1 RBM4 RAD18 ZCCHC9 SCARB1 TES SLAMF7 ZNF468 XPNPEP1 RTL6 TNFRSF11A SDHAF1 SIVA1 PYCR1 RPLP0 SF3B2 SIAE RFLNB REEP3 TXNDC17 SAMHD1 TNPO1 RNPEP UBALD1 UBE2W ZDHHC23 VGLL4 SFMBT2 UNC119B TNIP1 RNASEH2A SAMD1 TRABD2A RMI1 UBE3D SPA17 RRAS2 TAGAP STK36 PSMA1 SCAMP1 SMAD1 SCP2 SLC27A4 TUBA4A STX4 RALGAPA2 POLR3D RNF216 SUPT5H TBC1D13 RAD51 RAD54L WFS1 TPST1 RRP8 RNF167 SMAGP TGFB3 SERTAD1 S100A10 SH2D1A RPL41 RBM10 SLC7A1 VNN2 RPL23A ZFP36L2 SREBF1 SEPSECS SOWAHC PRDX1 SETDB1 RBKS RFNG TMEM41B PPIL1 TINF2 SH3BP1 SLK SMPD1 SLC20A1 SLC22A5 RAPH1 SIDT2 SLC7A5 TBC1D16 SIPA1L1 SERPING1 SLC7A6 RPH3AL SRGAP3 TIMM17B SPN TIMP2 SGMS1 RAP1GDS1 SEC62 RENBP SEC14L2 SLC35B3 TFDP2 SLC25A13 TGDS RPL22L1 STAM2 SPTSSA PSMC3IP SF1 TP53INP1 SUOX SUSD1 STRADB TAF4B UQCC1 UBE2H TRIO RNF126 RFC3 STXBP2 PXMP2 PUM3 RNF168 SAYSD1 SPATA6 TMTC4 VPS54 PSMB10 STX1A RPL34 SART1 RREB1 SLC12A2 SLC36A4 SPC24 SMOX TRIM8 SCCPDH SKP1 SUCO PSMD6 PSMG1 SFXN1 SLC35D1 RIN3 RFC5 RNF138 RNF125 SEMA4A S1PR5 SHQ1 SH3BP5 SNRPC TCAF2 RUNDC3B TMEM176A TBKBP1 VPS9D1 ZNF444 SPTLC3 RLIM ZNF784 SPPL2A VKORC1 UPF2 SYT11 ZNF322 RNF123 SPTY2D1 SPOP TAF9B SUB1 RRP1B RRM2B SSR3 UBXN2A RGS2 SNRNP48 PTMA RHOF TMEM248 SGSM2 RRBP1 SAMSN1 TSPAN13 RUVBL1 RRS1 STIP1 RAB30 TAGLN RPS16 RPSA RPP14 SART3 THEMIS2 RNFT1 RALGAPB SHPRH PRDX3 SNAPC2 SDHAF4 SESN1 SAR1A RAB11FIP1 RAD51AP1 SH2B3 RWDD3 SIRT3 R3HCC1 TNFRSF1B SMYD3 TNFRSF10D RAB3GAP1 SLC17A5 SORD SP110 PLEKHB2 RSL24D1 SKAP1 SLC38A1 TLR2 SYNCRIP PSMD3 TREML2 RALGPS2 SPG21 SHC1 SELENOO SPPL3 RCC1L SPRTN UFC1 SLAMF1 TRPM2 PSAT1 TCEAL9 RAB20 SCO1 SERTAD3 SEC22C PSME4 RASGRP2 SLC25A33 RNASET2 RIOX1 SAE1 TOX2 SPATA2L RAPGEF1 SLC25A22 POLR2J SPCS1 TBC1D4 WDTC1 RHOC RBPJ RPS7 TARS2 SFT2D2 SOX4 SUSD3 SCAMP2 RPIA RAB23 RTN1 SYPL1 SYF2 TLN1 QTRT2 PRNP USP4 SLC39A11 PREP PPID RPGR RXRA SP140L STK10 TTC8 STX3 PLP2 TMEM134 SLC44A1 RAB8B PRELID3B SRSF9 SLC25A53 TMEM80 SELENOH STK40 SNX16 ZFYVE26 PTGES3 RELL1 TMEM71 SUPT3H SIGMAR1 TRAPPC6B RPL7 RORC SV2A SERINC3 TOM1 ZNF587 RGS12 TPI1 THYN1 ROPN1L SPAG1 TMEM131 SNAPC4 TAP1 RNF181 REEP4 SERHL2 SLC39A6 ZNF316 SIK1 TRAFD1 SDHA SLC25A29 RIOK3 RERE SNX3 SMCO4 RABGGTA SOCS1 SUPT20H RRN3 SRRM1 TMPO SAAL1 TARBP1 TMEM63A TRMT10C SMAP2 SERPINB9 ZNF530 PGRMC1 SH3BP5L ZNF165 TESC SNRPB2 SZRD1 ZNF292 SLC2A3 PSMG2 STARD7 YLPM1 RPL5 SMDT1 TJP2 RASGEF1B RPP25 RNASEH1 PWP1 PLTP UNC93B1 SNAPC1 UST RFC4 RPS8 SLC15A3 TTYH2 POLR3K SNX17 PSMB1 RRAGA UBA7 RBM41 RAB11FIP2 SMAD3 SMARCA4 TXK TNRC6B ZNF687 TNFRSF13C WDR33 STAT3 TAF1D PRDX2 SKI TRIP12 ST7 XPO1 RORA RRP9 SDF2 TSPAN14 SLC16A10 REV3L SUN2 SPHK1 RPS15A RNF14 TGIF2 ZBED5 TTC14 TGIF1 SHMT1 PSMD11 SF3B1 SCD THEMIS PSMD1 RHOH PPP4R3B SLC35H1 RAN TIPARP SHKBP1 SLC30A4
Column: BLOODA_ADV-2025-015894-mmc3.xlsx-Gene_Sets-Unnamed_135

Paper: PMC12305223 (part 21 of 27)
